Paper: PMC10923044
Gene lists read by software from the paper's tables and supplementary files (Rummagene). Names were converted to human gene symbols, whatever the organism studied; row order is not kept.

Column: CAM4-13-e7078-s001.xlsx-merge_intervar_filter_pass_fiel-Supplementary_1_Cancer-related_genes_included_in_MSK-IMPACT
Genes (40): ABL1, ACVR1, AGO2, AKT1, AKT2, AKT3, ALK, ALOX12B, AMER1, ANKRD11, APC, AR, ARAF, ARID1A, ARID1B, ARID2, ARID5B, ASXL1, ASXL2, ATM, ATR, ATRX, AURKA, AURKB, AXIN1, AXIN2, AXL, B2M, BABAM1, BAP1, BARD1, BBC3, BCL10, BCL2, BCL2L1, BCL2L11, BCL6, BCOR, BIRC3, BLM

Column: CAM4-13-e7078-s001.xlsx-merge_intervar_filter_pass_fiel-Unnamed_1
Genes (40): BMPR1A, BRAF, BRCA1, BRCA2, BRD4, BRIP1, BTK, CALR, CARD11, CARM1, CASP8, CBFB, CBL, CCND1, CCND2, CCND3, CCNE1, CD274, CD276, CD79A, CD79B, CDC42, CDC73, CDH1, CDK12, CDK4, CDK6, CDK8, CDKN1A, CDKN1B, CDKN2A, CDKN2B, CDKN2C, CEBPA, CENPA, CHEK1, CHEK2, CIC, CREBBP, CRKL

Column: CAM4-13-e7078-s001.xlsx-merge_intervar_filter_pass_fiel-Unnamed_2
Genes (40): CRLF2, CSDE1, CSF1R, CSF3R, CTCF, CTLA4, CTNNB1, CUL3, CXCR4, CYLD, CYSLTR2, DAXX, DCUN1D1, DDR2, DICER1, DIS3, DNAJB1, DNMT1, DNMT3A, DNMT3B, DOT1L, DROSHA, DUSP4, E2F3, EED, EGFL7, EGFR, EIF1AX, EIF4A2, EIF4E, ELF3, EP300, EPAS1, EPCAM, EPHA3, EPHA5, EPHA7, EPHB1, ERBB2, ERBB3

Column: CAM4-13-e7078-s001.xlsx-merge_intervar_filter_pass_fiel-Unnamed_3
Genes (40): ABRAXAS1, CCNQ, ERBB4, ERCC2, ERCC3, ERCC4, ERCC5, ERF, ERG, ERRFI1, ESR1, ETV1, ETV6, EZH1, EZH2, FANCA, FANCC, FAT1, FBXW7, FGF19, FGF3, FGF4, FGFR1, FGFR2, FGFR3, FGFR4, FH, FLCN, FLT1, FLT3, FLT4, FOXA1, FOXL2, FOXO1, FOXP1, FUBP1, FYN, GATA1, GATA2, TENT5C

Column: CAM4-13-e7078-s001.xlsx-merge_intervar_filter_pass_fiel-Unnamed_4
Genes (40): GATA3, GLI1, GNA11, GNAQ, GNAS, GPS2, GREM1, GRIN2A, GSK3B, H1-2, H2BC5, H3-3A, H3-3B, H3-4, H3-5, H3C1, H3C10, H3C11, H3C12, H3C13, H3C14, H3C2, H3C3, H3C4, H3C6, H3C7, H3C8, HGF, HLA-A, HLA-B, HNF1A, HOXB13, HRAS, ICOSLG, ID3, IDH1, IDH2, IFNGR1, IGF1, IGF1R

Column: CAM4-13-e7078-s001.xlsx-merge_intervar_filter_pass_fiel-Unnamed_5
Genes (40): IGF2, IKBKE, IKZF1, IL10, IL7R, INHA, INHBA, INPP4A, INPP4B, INPPL1, INSR, IRF4, IRS1, IRS2, JAK1, JAK2, JAK3, JUN, KDM5A, KDM5C, KDM6A, KDR, KEAP1, KIT, KLF4, KMT2A, KMT2B, KMT2C, KMT2D, KNSTRN, KRAS, LATS1, LATS2, LMO1, LYN, MALT1, MAP2K1, MAP2K2, MAP2K4, MAP3K1

Column: CAM4-13-e7078-s001.xlsx-merge_intervar_filter_pass_fiel-Unnamed_6
Genes (40): MAP3K13, MAP3K14, MAPK1, MAPK3, MAPKAP1, MAX, MCL1, MDC1, MDM2, MDM4, MED12, MEF2B, MEN1, MET, MGA, MITF, MLH1, MPL, MRE11, MSH2, MSH3, MSH6, MSI1, MSI2, MST1, MST1R, MTOR, MUTYH, MYC, MYCL, MYCN, MYD88, MYOD1, NBN, NCOA3, NCOR1, NEGR1, NF1, NF2, NFE2L2

Column: CAM4-13-e7078-s001.xlsx-merge_intervar_filter_pass_fiel-Unnamed_7
Genes (40): NFKBIA, NKX2-1, NKX3-1, NOTCH1, NOTCH2, NOTCH3, NOTCH4, NPM1, NRAS, NSD1, NTHL1, NTRK1, NTRK2, NTRK3, NUF2, NUP93, PAK1, PAK5, PALB2, PARP1, PAX5, PBRM1, PDCD1, PDCD1LG2, PDGFRA, PDGFRB, PDPK1, PGR, PHOX2B, PIK3C2G, PIK3C3, PIK3CA, PIK3CB, PIK3CD, PIK3CG, PIK3R1, PIK3R2, PIK3R3, PIM1, PRKN

Column: CAM4-13-e7078-s001.xlsx-merge_intervar_filter_pass_fiel-Unnamed_8
Genes (40): PLCG2, PLK2, PMAIP1, PMS1, PMS2, PNRC1, POLD1, POLE, PPARG, PPM1D, PPP2R1A, PPP4R2, PPP6C, PRDM1, PRDM14, PREX2, PRKAR1A, PRKCI, PRKD1, PTCH1, PTEN, PTP4A1, PTPN11, PTPRD, PTPRS, PTPRT, RAB35, RAC1, RAC2, RAD21, RAD50, RAD51, RAD51B, RAD51C, RAD51D, RAD52, RAD54L, RAF1, RARA, RASA1

Column: CAM4-13-e7078-s001.xlsx-merge_intervar_filter_pass_fiel-Unnamed_9
Genes (40): COP1, KMT5A, RB1, RBM10, RECQL, RECQL4, REL, RET, RHEB, RHOA, RICTOR, RIT1, RNF43, ROS1, RPS6KA4, RPS6KB2, RPTOR, RRAGC, RRAS, RRAS2, RTEL1, RUNX1, RXRA, RYBP, SDHA, SDHAF2, SDHB, SDHC, SDHD, SESN1, SESN2, SESN3, SETD2, SF3B1, SH2B3, SH2D1A, SHOC2, SHQ1, SLX4, SMAD2

Column: CAM4-13-e7078-s001.xlsx-merge_intervar_filter_pass_fiel-Unnamed_10
Genes (40): ELOC, SMAD3, SMAD4, SMARCA4, SMARCB1, SMARCD1, SMO, SMYD3, SOCS1, SOS1, SOX17, SOX2, SOX9, SPEN, SPOP, SPRED1, SRC, SRSF2, STAG2, STAT3, STAT5A, STAT5B, STK11, STK40, SUFU, SUZ12, SYK, TAP1, TAP2, TBX3, TCF3, TCF7L2, TEK, TERT, TET1, TET2, TGFBR1, TGFBR2, TMEM127, WHR1

Column: CAM4-13-e7078-s001.xlsx-merge_intervar_filter_pass_fiel-Unnamed_11
Genes (27): NSD2, NSD3, TMPRSS2, TNFAIP3, TNFRSF14, TOP1, TP53, TP53BP1, TP63, TRAF2, TRAF7, TSC1, TSC2, TSHR, U2AF1, UPF1, VEGFA, VHL, VTCN1, WT1, WWTR1, XIAP, XPO1, XRCC2, YAP1, YES1, ZFHX3

Column: CAM4-13-e7078-s003.xlsx-merge_intervar_filter_pass_fiel-Hugo_Symbol
Genes (139): ALK, AMER1, ANKRD11, APC, AR, ARID1A, ARID1B, ARID2, ARID5B, ASXL1, ASXL2, ATM, ATR, ATRX, AXIN1, BAP1, BCOR, BIRC3, BLM, BMPR1A, BRCA1, BRCA2, BRIP1, BTK, CASP8, CD79B, CDC73, CDH1, CDK12, CDKN2A, CHEK1, CHEK2, CREBBP, CTNNB1, CYLD, DICER1, DIS3, DNMT1, DNMT3A, DNMT3B, EED, EGFR, EP300, EPHA3, FANCA, FANCC, FAT1, FBXW7, FGFR3, FH, FLCN, FOXL2, FOXO1, FOXP1, GATA3, GNAS, GPS2, HRAS, ID3, INPP4B, INPPL1, INSR, KDM5C, KDM6A, KEAP1, KLF4, KMT2A, KMT2B, KMT2C, KMT2D, LATS1, MED12, MEN1, MGA, MITF, MLH1, MSH2, MSH3, MSH6, MUTYH, NBN, NF1, NFE2L2, NOTCH1, NOTCH2, NOTCH3, NSD1, PALB2, PARP1, PBRM1, PIK3CA, PIK3R2, PMS1, PPM1D, PPP2R1A, PTEN, PTPRD, PTPRT, RAD50, RAD51, RAD51B, RASA1, RB1, RBM10, RTEL1, RYBP, SESN1, SESN2, SETD2, SH2B3, SHQ1, SLX4, SMAD2, SMAD3, SMARCA4, SMO, SOCS1, SPEN, SPOP, SPRED1, STAG2, SUFU, SUZ12, TCF3, TCF7L2, TET1, TET2, TGFBR1, TGFBR2, TNFRSF14, TOP1, TP53, TP53BP1, TP63, TSC1, TSC2, WT1, XRCC2, ZFHX3

Column: CAM4-13-e7078-s002.xlsx-merge_CNVs_pathogenic_final-gene_symbol
Genes (57): AGO2, AKT1, AKT3, AURKA, AXL, BCL2L1, BCL6, CCND1, CCND3, CCNE1, CDK12, CDK4, CDK6, CDKN2A, CDKN2B, DDR2, DNMT3B, EGFR, EPHA3, ERBB2, FAT1, FGF19, FGF3, FGF4, FGFR1, FLT1, FOXA1, GRIN2A, IKBKE, KDR, KIT, MCL1, MDM2, MDM4, MYC, NKX2-1, NOTCH1, NTRK1, PAK1, PIK3CA, PIK3CB, PIK3R2, PTPRD, PTPRS, PTPRT, RAC1, RB1, RICTOR, SDHA, SRC, TERT, TET1, TNFRSF14, VEGFA, WT1, YAP1, YES1
